Paper: PMC11871142
Source: Rummagene, which extracts columns of genes from supplementary tables. Genes are given as human symbols even where the study used another organism, and not in the table's order.

Column: 41531_2025_Article_882.nxml-Table_2-Antigen
Genes (6): SOX2, CXCL12, VCAM1, MAP2, ICAM1, TH
